Paper: PMC13599236
Source: Rummagene, which extracts columns of genes from supplementary tables. Genes are given as human symbols even where the study used another organism, and not in the table's order.

Column: 12864_2026_13130_MOESM1_ESM.xlsx-Additional_file_9-Unnamed_3
Genes (49): RBM41 RBM6 TIA1 ZC3H10 PTBP1 SRSF10 RBM45 HNRNPLL KHDRBS3 SAMD4A KHDRBS2 IGF2BP3 RBMS3 YBX2 PABPC1 RALY SFPQ CELF4 SRSF1 RBMS1 FXR1 CPEB2 CELF5 RBM5 LIN28A FXR2 U2AF2 SART3 PABPC5 SRSF9 YBX1 RBM8A PABPC3 CELF6 HNRNPCL1 HNRNPC SRSF7 FUS RBM4 IGF2BP2 CPEB4 PCBP2 KHDRBS1 PABPN1 PPRC1 SRSF2 HNRNPL PABPC4 ZC3H14

Column: 12864_2026_13130_MOESM1_ESM.xlsx-Additional_file_10-Additional_file_10_Expression_matrix_of_12_RBPs_in_lung_tissue_sEVs
Genes (11): FUS PCBP2 YBX1 HNRNPL SART3 HNRNPC SRSF1 PABPC1 SFPQ PTBP1 KHDRBS1
